Paper: PMC7469794
Source: Rummagene, which extracts columns of genes from supplementary tables. Genes are given as human symbols even where the study used another organism, and not in the table's order.

Column: CAS-111-3122.nxml--Gene_symbol
Caption: is observed to play a pivotal role in oncogenesis in various cancers. 30 , 3**1**  Seventy‐eight overlapped potential targets of miR‐145 by bioinformaticsABCE1ABRACTBADAM19ANO6AP1G1ARF6ARHGAP21ARHGAP28ARL11ATP1B4BTG1CAMK1DCAMK2DCAPRIN1CAV2CTNND1DERL2DNAL1DYRK1AERLIN1EXOC8FAM126AFBXO34FLT1GCLMGRB10HS6ST1JPH1KIF3AKLHL15KLHL18LARP4BLASP1LPIN2LRRC8BMPZL1MTX3NAA25NAA50NEDD9NR4A2NSUN4NUDT21NUFIP2PAFAH1B2PAN2PHACTR2PSAT1PTGFRRBM3RFX3RGPD3RREB1RTKNSEL1L3SKP1SLC25A25SMCR8SNX24SNX27SOCS7SRGAP1STAMTAGLN2TBPL1TET2TGFBR2TM9SF4TMOD1TMOD3TPM3TPM4TSPAN6TTC14USP31ZBTB33ZNF521
Genes (78): ABCE1 ABR ACTB ADAM19 ANO6 AP1G1 ARF6 ARHGAP21 ARHGAP28 ARL11 ATP1B4 BTG1 CAMK1D CAMK2D CAPRIN1 CAV2 CTNND1 DERL2 DNAL1 DYRK1A ERLIN1 EXOC8 FBXO34 FLT1 GCLM GRB10 HS6ST1 HYCC1 JPH1 KIF3A KLHL15 KLHL18 LARP4B LASP1 LPIN2 LRRC8B MPZL1 MTX3 NAA25 NAA50 NEDD9 NR4A2 NSUN4 NUDT21 NUFIP2 PAFAH1B2 PAN2 PHACTR2 PSAT1 PTGFR RBM3 RFX3 RGPD3 RREB1 RTKN SEL1L3 SKP1 SLC25A25 SMCR8 SNX24 SNX27 SOCS7 SRGAP1 STAM TAGLN2 TBPL1 TET2 TGFBR2 TM9SF4 TMOD1 TMOD3 TPM3 TPM4 TSPAN6 TTC14 USP31 ZBTB33 ZNF521
